Source: Rummagene, which extracts columns of genes from supplementary tables. Genes are given as human symbols even where the study used another organism, and not in the table's order.

Genes (13): SUCLG1, TXN, HSD3B1, HSPB9, HSPB8, FDX2, SEPHS1, SST, HSPA2, HSPH1, CHGB, CHGA, PTMS
Column: 41598_2021_Article_85868.nxml--Gene_symbol
Caption: of the 5,255 identified proteins were differentially expressed in the heat-stressed groups (Supplementary Table S**1**)  Prominent differentially expressed proteins in the adrenal gland of male L2 strain Taiwan country chickens (TCCs) after acute heat stressR/SCHGBCHGASSTHSD3B1PTMSFDX1LSUCLG1SEPHS1TXNHSPB8HSPB9HSPA2HSPH1

Paper: PMC7985386
